Paper: PMC12748018
Source: Rummagene, which extracts columns of genes from supplementary tables. Genes are given as human symbols even where the study used another organism, and not in the table's order.

Column: JGS-73-3679-s001.pdf-16-A_31_01
Genes (5): CYP2B6, CYP2C19, CYP2C9, CYP2D6, G6PD
